Paper: PMC6280364
Source: Rummagene, which extracts columns of genes from supplementary tables. Genes are given as human symbols even where the study used another organism, and not in the table's order.

Column: 12885_2018_5094_MOESM1_ESM.docx-1-Gene_Symbol
Caption: The same experimental design was performed on U25**1**  (DOCX 318 kb)
Genes (11): CCNA2 CCNB1 CCND2 CCND3 CCNE1 CDK1 CDKN1A E2F1 EMX2 GAPDH TBP
